Paper: PMC11991898
Gene lists read by software from the paper's tables and supplementary files (Rummagene). Names were converted to human gene symbols, whatever the organism studied; row order is not kept.

Column: v1.xml-Table_3-Gene_ID
Genes (30): PLA2G2A DEPP1 SNX5 SLC17A2 HOXD1 DARS2 IGFBP1 AVIL SLC51A GPX7 BLM ADPGK MYL9 NUFIP2 PLIN2 ADIPOR2 SLC41A3 HSD11B2 AKNA TAGLN FAM241A SLC10A5 SOX5 CDPF1 ASTE1 DENND10 S100A6 TFDP2 TOP1 SERPINE2
